Paper: PMC4280506
Source: Rummagene, which extracts columns of genes from supplementary tables. Genes are given as human symbols even where the study used another organism, and not in the table's order.

Column: biology-03-00645.pdf-1-Unnamed_0; biology-03-00645.nxml--Compound_ID
Caption: binding (see below). Based on these criteria, sixteen compounds were chosen for further testing (**Table 2**)  VLS docking score results of compounds selected for cell-based screeningD1D2D3D4D5D6D7D8
Genes (5): MAB21L3 DIO3 UBA7 DIO2 ACKR2
